Paper: PMC4906067
Gene lists read by software from the paper's tables and supplementary files (Rummagene). Names were converted to human gene symbols, whatever the organism studied; row order is not kept.

Column: 11033_2016_Article_4006.nxml--Unnamed_0
Caption: Overall, a sex effect was observed with reduced HDAC**1**  Mean and SEM for each condition for the correspondent HDACMHDAC1HDAC2HDAC3HDAC4HDAC6
Genes (5): HDAC6 HDAC1 HDAC3 HDAC4 HDAC2
